Paper: PMC4030529
Gene lists read by software from the paper's tables and supplementary files (Rummagene). Names were converted to human gene symbols, whatever the organism studied; row order is not kept.

Column: 2045-3701-4-26-S1.pdf-0-GJA1
Caption: Expression of miR-**1**  Additional file 1: Table S1Putative miR-206 recognition sites  Click here for file
Genes (15): IGF1R, HMGA2, TNS3, BCL2, BDNF, HDAC4, MET, SFRP1, ESR1, NOTCH3, FN1, IGF1, FRS2, KLF4, STC2
